Paper: PMC7782707 (part 2 of 9)
Source: Rummagene, which extracts columns of genes from supplementary tables. Genes are given as human symbols even where the study used another organism, and not in the table's order.

Column: 41467_2020_20358_MOESM9_ESM.xlsx-EP-downregulated-gene
Caption: of DEGs were detected in each cell type (Supplementary Fig. 3a and Supplementary Data **6**)  Supplementary Data 6
Genes (1841): DNASE1L3, GMEB1, MIS18A, CCDC28B, ARPC1B, KNL1, HLA-DPA1, CD3E, FCER1G, RFC1, STRA6, CAP1, CEP57, IRAK1, INPP4B, NCOA1, BTLA, TPP1, UTRN, CCDC186, RNASEH2B, VOPP1, PGP, BRD1, ZMIZ1, NANS, EVL, PRKAB1, EZH2, ATM, ARL13B, TDO2, GABPB1, C16orf54, GGH, CCDC14, ORC3, ATP2A3, STAT3, KLRC2, MAB21L4, RAC2, TK1, BIRC5, NCAPH, DPF1, PHF6, CXXC5, CAMK4, EOGT, KDM7A, TNFRSF9, CXCL2, TSPAN33, USP32, EXOSC8, SPTY2D1, BDP1, CMTM7, HPS5, NFKB1, C1orf54, BIN1, CDK1, CERK, TGFB1, DUSP4, PHF3, CEP350, WBP11, MCM9, N4BP1, SRGN, BIRC6, SLC45A3, DIAPH1, TARS1, PRP4K, AFTPH, TMX4, SARNP, CKS2, SYCE2, DHX40, ICE1, CDC45, CYTIP, POM121C, SPECC1, DNAJA4, MIA3, SCIMP, SNRNP25, TEX15, HSP90B1, HMGB2, MED13, SASS6, HDLBP, H1-5, ANO6, PLEKHO1, KMT2C, HIPK1, DNAJB1, CD84, RPL39L, PDS5A, SKA2, MYDGF, ARAP2, TCF12, RASGRP3, VAMP1, CPAP, MAP1LC3B2, HJURP, EMC9, SLF2, H1-3, SELENOK, VRK1, PARVG, C6orf62, ARHGAP45, CCDC146, PPP2R5D, KLHL5, AURKA, MAP3K7, CCDC88A, BASP1, GPR171, WWP2, CCDC134, RAD21, CCL4, JOSD1, PRSS22, WDR76, MASTL, KCND2, AGO2, ITPR2, FCRL1, ANO5, JAK2, UBE2O, ZDHHC20, LYL1, ADGRG5, SLC16A3, GNLY, BAZ1A, RUBCNL, SMCHD1, ATAD5, CNTRL, NUF2, GRPEL2, CD3D, ANLN, TXNRD1, SLC26A2, NDC80, ZNF487, ENC1, HDAC9, ABRACL, APOL6, ALMS1, SERPINB7, TRAIP, ANKIB1, SEZ6L2, MCM4, NCF1, HSPA5, NUDT21, TAX1BP1, ESPL1, DPEP1, DAPP1, NEK2, PDIA6, NFKBIZ, RNF4, SETX, GTF2H1, MIA2, SFPQ, ZFX, LPCAT1, NCBP1, ICOSLG, CHD1, RGS10, HMOX1, CAB39, RASAL3, TASOR2, SEC31A, PALB2, IL4R, INPP5D, H2BC15, H1-2, CDKL3, BCLAF1, FAM107B, FAM13B, PADI2, KLF12, TBCEL, CEP55, CDKN2A, MAN2A1, FAM110C, RELT, MTMR6, PPP4R3B, YY1, GRB2, PAPPA, POLQ, OTULIN, PAG1, XRN1, ESCO2, RAB11FIP1, OSBPL8, TAOK3, AHR, ENO2, IL18R1, HEATR1, TMPO, SAMD3, TMC5, ACTR2, VEZF1, COTL1, ARHGAP11B, TNFAIP3, HELZ, SFSWAP, CENPM, C18orf54, SLC38A10, BTK, SLC4A2, LASP1, DNAJC2, NPAT, ZNF529, DIP2A, ACAP1, PPIP5K2, APOC2, RLF, C5orf22, INHBA, ENKUR, UFL1, UBR5, CASP10, PMS2, PFKFB3, SRF, IL10RA, FGR, AMMECR1, FMO1, JCHAIN, ARCN1, MSLN, AIM2, ZNF207, FXYD5, ARID5A, TRIM38, SLC4A7, UGGT1, MLEC, CPA3, STAT4, PPP1R10, EXOC5, KIF13B, SMG7, SAR1B, PRC1, TOX, NR4A2, CCR4, SEPTIN7, VWA5A, FNDC3B, HSPH1, CTSS, FER, DDX3X, CD37, KRABD5, PPP2R3C, PRKAR2B, XIAP, MEF2C, LRCH1, RAB33A, RAPGEF2, PTPN1, RHOH, LTN1, TLN1, SCAMP2, PIGR, VHL, TRAPPC10, ZNF217, DPYSL2, RAPGEF1, NUP43, CHPT1, PPP2R5C, NOM1, CCDC18, SSR3, MSH2, SEPTIN6, CCDC69, ZNF93, SLC35E2B, GZMA, FUT2, RAD51AP1, CD74, TRAF3IP3, GALNT1, LYZ, APOBEC3G, CPSF2, TIFAB, HERPUD1, STK17B, SLFN5, GZMM, MARCHF3, PDE3B, ROCK1, WDR1, DEFB4A, USP48, ARHGEF7, SELENOS, STAT1, SSR4, CCL11, CDC20, KIF2C, KMT2A, FYB1, XPO1, FCGR3A, MYO1F, ASB2, CNOT1, FBXL22, TFF3, DBF4B, JAKMIP1, RAB31, USP34, PIK3R1, AKR1B1, P2RY8, ZNF215, CCSER1, TDP1, CYB5D1, UPB1, SEC61G, DTL, DEPDC1B, WDFY4, CTDSPL2, CCDC167, MATK, MYH9, CXCL10, CUL4B, KRAS, CALM3, DOCK10, GZMH, ASAP1, STXBP6, TMEM131L, CD8A, TIMD4, HERC1, THEMIS, ADGRF1, EPB41, LDLRAD4, JMY, DMXL1, RAB3IP, TENT5A, DTYMK, STK39, ADAP1, CSK, CUL3, KIF15, MYO9B, RASA2, F3, SLC2A3, ODC1, CD5, FNDC3A, GLIPR1, PTPN7, POMZP3, SAMHD1, LMNB2, CXCL6, UBN1, H2AC16, CORO1A, ZNF638, LAPTM5, TEX10, SPP1, PIF1, HSPD1, ID2, ARHGDIB, HLA-DRB5, MCHR1, DNAJC10, ABCB9, TEX30, BLTP1, TRAM1, SVIP, ADAM10, CKAP2L, RFTN1, KCNH2, ZGRF1, SUSD1, ALOX5, LRCH3, N4BP2, RASSF5, EML5, HMGXB3, EXOSC9, STAG2, DMC1, RSAD2, MYH13, SLA2, LTC4S, ANKLE2, RGS9, TSC22D2, TNIP2, IBTK, DDX17, TARS3, NUCLEOLIN, HSPA1A, SYNE2, SLC39A11, IL33R, H2BC12, ELOVL5, HELLS, ZDBF2, TRIO, RPN1, VPS37B, MALT1, UPF2, SEC11C, B3GAT1, KIAA0586, DNMT1, H2BC11, KLHL6, PRSS57, TBC1D9, SAT1, HMGB3, GBP4, CD4, COL15A1, ELK3, PARPBP, HMGN2, MYBL1, KIDINS220, CRYBB2, STK17A, ADAR, RABEP1, ATP8B2, ARIH2, TBC1D10C, SMC4, RIF1, RECQL, ZNF141, PDE7A, MAPK6, TTF2, AP3B1, CCNT2, HECTD1, SP140, H2AC18, ASCC3, CEP78, CEP152, PRKCQ, CLPTM1L, S100A7, ATP13A3, KLRG1, CDK12, WDR36, ATP1B1, CDC25C, ESCO1, CDK6, CPOX, TBC1D10B, VAV1, FOXD1, AK9, FADS1, RRBP1, ZEB2, S100B, NCAPG2, HK2, MANEA, RB1CC1, H2AC13, SCGB3A1, GATA2, LY86, KIF18A, RNF166, APC, HLA-C, METTL15, LST1, CDK5RAP2, UBR1, SPATA13, YTHDC1, AKAP13, ZNF644, GLRX, CDC42SE2, SEPTIN9, NXPE3, PLAT, TCP10L, BLOC1S5, CD247, STMN1, LARP4, FKRP, RGS19, SOX5, FCRL5, SLC15A1, ASF1B, PITPNB, SLC7A7, GRK4, CD244, STK10, INPPL1, CENPC, TEDC1, SRRM1, HLA-DQB1, NFKBIB, CCDC117, SYTL3, DNAJC15, TPP2, RILPL2, CLINT1, SHCBP1, BRI3BP, PDXDC1, ACY3, LTF, ELF1, CCL4L1, RNF125, TMC8, MAD2L1, MS4A3, PRF1, PDXK, STIM2, FASLG, SHKBP1, NIBAN1, ITGAL, CD79A, ZNF331, P2RX1, HNRNPAB, TOPBP1, JSRP1, H2AZ1, HLA-DRA, C11orf87, NICOL1, KANSL3, RNF213, KDM5A, IBA57, CD86, SH2B3, COBLL1, ATP2B1, POU2AF1, LAT, UCP2, CMA1, LPXN, CD3G, CCL4L2, EMB, ATP6V1A, SAA2, RUMY4, CALR, PBRM1, TRIM27, HSP90AA1, KRT23, UBE2C, PNPLA8, ABCC4, MS4A2, LPIN1, ZNF782, FAM120A, CCND3, CKAP2, SMAP2, KHSRP, C21orf58, OLFM4, GINS4, KPNA4, TCOF1, ATXN2, KCTD20, H3-5, RGS13, CARD8, NCKAP1L, ETS1, ERLEC1, SKIL, SLPI, AREG, CCDC88B, BOD1L1, EHMT1, CRELD2, LSP1, WNT2, CDKN2C, KIF11, FAM111B, WDR44, CDC42EP3, MMP1, PARN, USF3, ARHGAP18, CCP110, CD7, NSD1, PTBP3, POLR2B, ANKRD44, CCDC150, CDK2AP2, NCAPD3, IRAG2, WAPL, HHEX, CCND2, GOLGA4, HLTF, USP38, OXSR1, CD22, FBXO11, CD6, GIT2, ZNF227, SLC46A3, SOS2, LCP2, ORAI2, CD79B, HEPHL1, BPTF, GPR176, GTF3A, ANKRD36C, UBE2K, CBX3, CRTC3, ERAP2, PLXNC1, PTPN22, PRKACB, SMC3, ZC3H13, CYBA, RGCC, RGL4, MACO1, FAM78A, RDH10, GLCCI1, H2AC14, ITGA1, H2AC12, POLD3, GIMAP7, DNAJB11, PDE4A, REV3L, SEMA7A, ANKRD11, CLTC, IFI30, RGS2, GIMAP4, SIPA1L1, SYNE1, WDR43, FSD1L, HLA-DQA1, JARID2, TPR, SLC39A10, DENND4A, MPHOSPH9, BCL2L11, ST8SIA4, SERPINA1, LYN, DHX38, ACOXL, USP15, ZFYVE28, RPS6KA3, HCFC1, PRKCB, CUX1, NUFIP2, PTPRE, KIF23, GSPT1, WAS, XBP1, SIGLEC10, PHIP, KIT, APOBEC3H, GPRIN3, ZWINT, TSR1, PLN, CEACAM6, CBX5, MSI2, SLC4A1AP, RGPD8, RYBP, KLK7, NUP98, NSD3, LAX1, EPRS1, ZFYVE16, ECT2, FAM76B, ITGA2B, WFDC2, TROAP, ZBP1, RNF169, CDC50A, NOS3, CAMK2A, GNA13, SLC41A1, BIN2, ZFAND2A, THBS1, SKAP2, SEC14L1, PRDM1, MARCHF1, TIGIT, HDC, PAK1, IGLL5, CDV3, NRIP3, RPAP3, CEBPZ, SHTN1, ELL2, LAG3, CEP83, PNOC, UTS2, NCAPG, ZC3H7A, LIN54, S100P, AGAP2, PRKDC, KIR2DL2, FXYD2, NIPA1, PLEKHA2, IFNAR2, MTDH, ACTR3, ATF7IP, SRP54, SACK1A, H4C3, CCNK, IDO1, EP300, PAXBP1, C12orf75, SUV39H2, NRGN, KPNA1, CPEB4, SLC38A1, ATP8A1, ST3GAL5, H2AC20, HSPA1B, RPAP2, NES, TCL1A, GCNA, LAT2, GRID1, KIF22, OGA, CGAS, DIDO1, CD38, HCST, MARK3, LIMD1, KATNAL1, AP1S2, ITGB7, APMAP, HAUS3, CDC25B, NPIPB5, MCOLN2, PPP4R2, SLAMF7, TPX2, PAFAH1B1, MSN, ARHGAP4, CDK11B, GYPC, SLC35B1, RHOF, LCK, CD70, UBALD2, ABI3, EML4, FGFBP2, EOMES, PREB, PDS5B, MOB3A, ZBTB32, STRIP2, IPO9, BHLHE41, DUSP10, RUNX1, CBLL1, TPM3, MND1, TVP23A, LIN37, TAF1, ZNFX1, CDCA8, AOC1, GALC, CMTM6, DUSP5, PAK2, GADD45A, DGCR8, KBTBD8, GNG2, HENMT1, GPSM3, APBB1IP, KLRD1, OSBPL9, CASP3, CCL2, HNRNPA1L2, RBM33, FANCI, PHTF1, PRRC2C, HSH2D, JPT1, CELF2, RFLNB, SH2D2A, SGO1, PCNT, SNX20, WIPF1, CPLANE1, SCML4, UHMK1, P2RX5, H1-1, CENPL, LACC1, HIF1A, KLRB1, TOMM5, PPARGC1A, LCN2, FAM111A, COPRS, JAK1, SLK, GNG5B, IKZF1, BLTP2, RAB30, CPNE5, KNTC1, CEMIP2, AARS2, NAAA, BRIP1, GOLGA3, AP2B1, ASH1L, PARM1, YPEL1, SAE1, FANCA, LRRC59, SMC5, STEAP4, TOP2A, CHORDC1, CENPN, MUC5B, STC1, S100A12, HERC2, GDE1, CLEC9A, IKZF2, RBPMS2, GNL3, NFKBIE, NRROS, PLEKHA3, TACC3, BTN3A1, QTMAN, FOXN2, FAM171A1, RARRES1, FNBP4, RUMY2, ITSN2, CCDC32, CDCA3, BANK1, KAT6A, H3C4, RBM25, NFIL3, STT3B, HIPK2, INO80D, SEL1L3, CD2, SMNDC1, POLG, NUP58, CCNB2, ANKRD28, METRNL, BRWD3, PIP4K2A, SLC6A14, CLDN3, ZNF37A, CPT1A, LRR1, ZNF90, THEMIS2, SLF1, STAG3, CD1E, DNAJB9, ZRANB2, NAMPT, PRXL2C, CCSER2, GAS2L3, UBN2, LMAN1, H2AZ2, NIPBL, DIAPH3, SETD2, CYRIA, DHFR, CEP192, RHEX, ECPAS, GOLPH3, GLIS3, ZNF740, NPIPB11, SVOPL, RASGRP1, TOR3A, B3GNT7, KRT4, USP47, DYNC1H1, SASH3, HGF, LBR, SH3BP4, FRYL, CIBAR2, DNAAF1, IRF8, SNX10, PCF11, SLA, SOX17, CBLB, NRDC, ZNF451, TLK1, SPDEF, HIRIP3, VPS13C, FNIP2, BUB1B, ZNF107, SPCS3, KRTAP3-1, TOP2B, CD53, SERPINB4, DNAJC3, HPRT1, GALNT6, FOLR1, PLAAT3, SCFD1, PSMB9, SCLT1, H3C1, CYFIP2, RCCD1, RABGAP1L, IMMT, PIK3CG, AKT3, SFMBT2, SLFN11, MICB, MAN1A2, AAK1, EPHA2, KIR3DL2, ARHGAP30, CTSC, CENPF, STARD4, OTUD1, SHH, HCLS1, PTPN9, ITK, NR4A3, GLIPR2, POU2F2, STK4, ANKRD13A, TYROBP, COXFA4L3, ATXN1L, RMI1, CD180, LCP1, ANKRD36, PHF19, HLA-DPB1, TGS1, R3HDM1, MS4A1, AKAP12, ALCAM, SEL1L, MZB1, CEP295, PIK3AP1, FCHSD2, CNN2, IL10, SAMSN1, CEACAM5, KLF13, ST6GALNAC4, PDE4B, SMIM24, SLC41A2, CTPS1, AURKB, SPAG9, ASXL2, ANKHD1-EIF4EBP3, DENND5B, SEC22C, TAF15, DENND3, AFF2, DOK2, SLC39A7, GTSE1, ICAM3, CMC2, FOXM1, CST7, UBE4A, SERPINB9, TYMS, SAMD9, SMARCC1, DUOX2, BMPR1B, MAPRE1, ACAP2, LMTK2, GRK6, SRM, KIF14, RAD51D, CAND1, ASRGL1, COPA, LRG1, CARHSP1, SF3B1, PABIR3, KDM1A, CENPE, TTK, MAN1A1, SPC25, IL5RA, CENPI, EREG, KLK6, CD274, CLSPN, AIF1, IRF1, MTRF1, MARCHF2, HIC2, HNRNPUL1, TPSAB1, PDPR, SIT1, ZNF655, VPS13A, NEK7, CD96, PDE4C, CEP128, RALGPS2, SRSF10, CTCF, RBM48, USP16, QPCT, DLGAP5, IQGAP1, DDX24, ZBTB2, TMF1, CRIP1, ATAD2, MARCHF8, G2E3, PARP14, HAVCR2, DDHD1, PIM2, HSPA6, SEMA4D, PSCA, GPBP1, CCNE2, ZBTB38, TNFRSF13B, EXOC6, IPCEF1, CREM, MYEF2, NCF4, MTPN, FNBP1, TMSB4X, SRR, HLA-DOB, CDC6, PACSIN1, MIS18BP1, NUS1, PLA2G7, CXorf38, PPP1R15B, GCNT2, RUBCN, TMED5, PSMB10, EAF2, SPNS3, BACH2, SERINC2, PYHIN1, ARFGAP3, CLCN4, SLC9A7, GYG1, PRKD3, SHOC2, SMG1, SLC51B, AGR2, DNM1L, SUZ12, DTX3L, ERO1A, ROCK2, UNC13D, BAG3, SLC18A2, SYAP1, IER5, H2AC17, TEC, CENPK, HPGDS, APOBR, CHAC1, HP1BP3, WHAMM, CDK19, TXNDC11, ABHD17A, ABHD3, ASXL1, CNOT6L, MAGT1, TRPM7, NAPG, APBA2, ALDH1A3, RELB, FMNL1, CCR1, TFPI2, MAP4K4, TTN, EXD3, ACKR2, RYR2, OASL, TPM4, RANBP2, CPVL, GCSAML, APOD, DESI2, SELL, PTAFR, PTPN6, LIG1, FYN, AKNA, SMC1A, ADGRG3, DAPK1, DTHD1, SAMD9L, MAP4K1, PTGS2, NBPF8, TCERG1, LIM2, TBC1D1, DNAJB14, CREBBP, STAMBPL1, KIF2A, C1orf162, RAD18, LIMD2, RESF1, SMARCD1, DOCK2, CCM2, ARGLU1, ARPP19, IDH2, PLIN2, TXNDC15, DBF4, RPIA, TIMELESS, TMEM260, PRDM4, HSPA4, CYRIB, IL2RG, VEGFA, GMFG, CENPU, HPS3, KRT86, TRAF3, BID, GNB1, CCDC71L, REL, SENP7, ZC3HAV1, HMMR, ABHD2, ANP32E, AOAH, IQGAP2, PCM1, CCL5, RGS1, TBK1, BRD4, CTSG, LPGAT1, ATOSA, GRK2, DERL3, UPP1, GZMB, CACYBP, C19orf38, CLASP2, EIF2AK4, LACTB, GLT1D1, CD68, SCX, NTRK1, CCDC157, GAB3, BUB1, AP3D1, CASC3, MEI1, PHF20L1, HNRNPU, ORC6, H1-4, GIMAP2, IL16, MBD4, BMS1, CKLF, RMI2, SH3KBP1, THRAP3, CAPN7, SUCO, CHKA, TMEM63A, POLR3K, RCSD1, CCDC88C, ELAVL4, U2AF1L4, FERMT3, SPRR2D, LMNB1, BIRC3, SRGAP1, CRTAM, MED26, MCTP1, ZNF281, BACH1, ISG20, RBM6, MTHFD2, CD19, SDF2L1, IRF4, IDS, BRCA2, EPGN, MYO1G, RRP1B, TNFRSF1B, CXCL1, SLC31A1, PTPN11, RSRC2, FCRL3, IKZF3, RUNX3, RRM2, PERM1, KPNB1, ERO1B, PUS7L, TRAF5, LBH, MBD2, CBFB, MLKL, AP1M1, CD27, MECP2, JAKMIP2, EFHD2, PTPRC, CDCA5, MT-ND6, TMPRSS2, GBF1, ARHGAP15, PARP4, SCGB2A1, STAT5B, PWWP3B, CABIN1, MED14, ZBED4, CRADD, MOB1A, IL2RB, MTFR2, TCIM, BATF, USP14, DPP8, MICAL2, TGM2, GZMK, MZT1, SENP6, STX2, MYCBP2, PLEK, RBM15, ADORA3, ZNF683, TUT4, PPIB, ARHGAP9, JAK3, RASSF2, SUPT16H, SAFB2, UBE2S, RAB8B, SOD2, JMJD6, DERL1, SLC39A8, BRCA1, MUC1, CCR5, KRT81, SRPRA, SUB1, ZKSCAN2, ARHGAP11A, PHACTR1, MYBL2, OPA1, TRAT1, USP53, CDKN2B, SYK, ADAM28, FBXO5, NANOS3, GLS, PHACTR2, FKBP11, CXCR4, CCDC141, SETD3, AGGF1, KMT2E, HMGB1, CATSPER1, CLEC2D, CCNA2, RBBP8, MYSM1, DDX46, PDSS1, CALU, PRKCH, RNASEH1, FDX1, ALOX5AP, HLA-DMB, TUBGCP2, ADGRE2, SGO2, ANXA6, HOOK3, UGCG, EDEM1, CYBB, LRRC37A2, ITM2C, LY75, PTPN2, BLK, CHST11, NUSAP1, TTF1, TFDP1, RAB27A, MANF, TRAM2, CLCN3, CENPA, ING3, CCNF, WWC1, TAGAP, GTSF1, NCOA7, ZNF433, KIF20B, RIPOR2, XDH, DCBLD1, CDKN2D, RNASEH2C, HSDL2, TOP3A, KRT7, DNAJC1, AGTPBP1, PARVB, LETM2, CD52, TENT5C, VIM, MCM10, CYTH4, CCR2, JMJD1C, ZNF804A, CEP290, DEDD2, UBE2V1, HUWE1, HLA-DQA2, PDZK1IP1, ZNF407, IFI16, CDKN3, PAX5, GPCPD1, FUOM, NIN, GPR65, PRIM1, GTPBP2, TMEM127, DOCK8, ARHGAP25, CLEC12A, MSL3, RMP64, SMG6, TNIP3, COMMD7, LILRB1, TESC, CCPG1, H2AC6, RECQL4, ITGA4, TOGARAM1, SPI1, SEPTIN11, HAS2, CASP8, ACOT7, PALM2AKAP2, MAP3K2, UVRAG, SMARCA5, PTPRCAP, ATP8B4, RNMT, GBP1, OTUD4, PTP4A2, ZFC3H1, IL32, DCPS, MAP3K8, PPP1R16B, FUBP1, GGACT, PLAC8, EVI2B, PELO, HLA-DMA, ME2, PREX1, CD1C, PRDM2, TMEM41B, ERGIC1, CNRIP1, CST6, BAZ1B, CISD2, PTK2B, FUT8, CEP135, TMEM135, RNF19A, LDHC, RFX7, CCDC138, UFM1, STAG1, SYS1, LRRC8B, NUCB2, NNT, TMIGD2, CBL, KLRC1, ICAM2, ACTB, PLK4, G3BP2, ITPKB, MKI67, RAB37, ITGA2, MBNL1, RBBP6, STIL, RB1, SSR1, LGALS2, MBP, ZNF778, HLA-DRB1, ZYX, CEP72, DTNBP1, CLDN10, MDFIC, TNFRSF17, ACSL4, ASPM, CCZ1, ERBIN, KMT5B, H3C3, CYLD, SMIM22, CHD2, ILF3, SKAP1, IFNG, TTL, ARID4B, PDIA4, HPGD, CKAP5, STAP1, PGM2L1, HYOU1, TLE3, ITGB3BP, HAUS6, MAPRE2, TOP1, CDCA2, CNOT4, DCP2, MEF2A, SYNJ2, KNSTRN, NFKBID, KIF4A, CD69, H1-10, ELMO1, SLC17A9, BMP8B, HSPA8, PRR11, ADA, PPP1R18, ITGB2, NKG7, VWCE, TMEM170A, TRIP11, CLNK, FCGR2B, PICALM, NSD2, TXK, CRNKL1, VIRMA, FGF2, SMC1B, GRAP2, ADA2, GNE, ARHGEF6, NKTR, MIIP, SYNM, SPN, EVI2A, LARS1, UBASH3B, TUBA1B, SCAF11, DEK, GOLGB1, UBE2J1, ZFR, PCNX1, TMEM156, KISS1R, SLC12A6, BLM, SMC2, PCLAF, SIK3, NOL8, PROM1, BUB3, SEC61B, NUGGC, ADAM12, GBP5, CXCR3, CPM, ZNF236, CHD4, POLA1, FCRLA, CIP2A, PSME4, SH2D1A, E2F8, ZNF106, ZBTB43, AHRR, NUP210, KANSL1, PLAAT4, CD48, ARMH1, RBM38, PARP1, SOCS4, TRIP12, FLT3, CTSW, USP1, BICD1, SLAIN2

Column: 41467_2020_20358_MOESM9_ESM.xlsx-FIB-upregulated-gene
Caption: of DEGs were detected in each cell type (Supplementary Fig. 3a and Supplementary Data **6**)  Supplementary Data 6
Genes (1148): EYA2, TMEM192, NAALADL1, ANGPTL7, SLC47A1, NINJ2, NLRP3, FXYD2, MXRA7, C1QTNF3, ADCYAP1R1, RGS22, TFAP2A, METTL27, PTGIS, NRIP2, PAGE4, PIK3IP1, IGSF1, CYP39A1, DDB2, STK32C, JAM2, LURAP1L, TREM1, ZNF304, CCDC28A, COL9A1, YPEL4, ADGRE2, ADHFE1, C7, ZNF836, TLR5, HAGH, GMPR, CSF1R, TACSTD2, NFASC, SMIM19, PPP1R13L, EPYC, AMDHD2, ARK2C, DYNLT1, MUL1, F12, KRT6C, LFNG, CAPNS2, PDE1A, SGSH, PRRT2, ACBD4, TYROBP, NACAD, ADAMTSL5, KLK1, SPRR1B, DYNC1I1, GSN, GNLY, PRSS1, GZMB, SEC22C, CCNB1IP1, YEATS4, AIF1L, FOLR2, SDHAF1, POSTN, MBP, APBB1IP, HOXB7, ISLR, VKORC1, S100A13, TMEM255A, TPRG1, VXN, ZNF174, GATA3, IGSF9B, MOSPD3, LRRC17, TMEM187, TSPAN2, FN3K, CATSPERZ, NCALD, PODN, ADORA1, TREX1, C1QC, JAZF1, ELMOD3, OXT, LAMP5, RIMS4, ATP23, BMF, LGALS7B, ECM1, S100A9, GDPD3, CHRDL1, RASSF9, LUM, DDAH2, PTGR3, ABLIM1, METTL23, NATD1, SFN, CBLN3, CD8B, OMD, MSR1, NPR1, SLC43A3, TSKS, HYAL1, GATM, ACCS, LEPR, CCN5, DHFR2, ARMC7, FXYD6, TIMP3, CCDC39, THSD1, GABPB2, VAT1, CDC6, HSD17B13, CCDC73, ATRNL1, ABCA2, PHF7, MTARC1, KRT1, PRTN3, HIGD1B, STXBP1, GAS1, CPEB1, ZNF688, OCEL1, GALNT15, POU2AF3, PYROXD2, COL4A3, CCDC71, QSOX1, PIGZ, NAPRT, CCNA1, CADM3, DMD, HLA-DMA, AGT, ACTC1, ADGRD1, PRPH2, ARHGEF6, KRT34, ANGPTL1, VSIG4, ABCB5, PTGS1, ABCC8, CCDC152, KRT4, MMP11, CPQ, ENPEP, SPINK5, HOXA9, FAM25A, TP53I3, SCN7A, HTR2C, PRELP, LYVE1, SELENOW, ARSA, NAGLU, OLFML3, FAXDC2, APCDD1L, IGSF10, SPINK7, PDZD2, C14orf93, MCF2L, SGCA, CDC50B, IL13RA2, CYP21A2, MAT2B, CENPW, C1QA, LYZ, ZNF627, KRTDAP, GFRA3, HDHD3, ANKRD13B, HSD17B14, C2orf81, CLEC3B, MARCHF2, ZDHHC1, ABRACL, VAMP8, NXPH3, HOXB2, COASY, MGST1, ALKBH4, RSAD1, POU6F1, CYP2A6, KRT15, CDIPT, DHRS3, PTCHD1, NFKBIL1, CBLN4, XG, FZD4, HOXA3, PDLIM3, CD52, SLURP1, DUSP26, TNS4, RGS1, CYB561D2, PLA2G5, CYSLTR1, SMOC2, SH3PXD2B, PLA2G2C, STEAP1, CYBRD1, PDZD4, MYO1D, CIMAP3, MS4A4A, NHLRC3, PFKP, KXD1, GLB1L, PLD3, CREBL2, ARHGAP45, CCDC80, HS3ST1, ZNF506, KBTBD3, SNAPIN, LYPD3, C14orf132, PLXDC1, FAM131C, PRRG3, RTL8A, DMRT2, ZNF575, DOK5, HS1BP3, CD70, YPEL3, CHST2, KCNMB2, ZNF776, ADH1B, HBB, DEPP1, ANXA2R, GZMH, ZNF397, CHN2, TCN2, MRPS34, HSPG2, TBC1D17, RGMA, HTRA1, SCARA5, ASAP2, CTHRC1, HOMER3, LRRN2, ENO2, CLSTN2, FGGY, MMP14, LRP6, AGTR1, GRAMD2B, NQO2, PRADC1, HTR2A, MMP13, MFAP2, FAM184B, UBL7, KRT13, MS4A7, ZDHHC7, CHODL, MFAP4, MT-CO3, TMEM178A, CENPM, PDE1C, HPS4, GATA6, LAMC3, PRIMA1, CILP2, GPR15LG, TNF, CPVL, ZBTB45, TUBG2, ZNF677, GLIPR2, SERPINB5, ECM2, FABP5, MANSC1, ADCY7, ABCA6, TEKT3, CD3D, SLITRK5, BCL2L10, RIMS2, TNXB, PGCKA1, PIP4P2, JUP, TPP1, NAAA, TMEM59L, LRMDA, MFSD6, C2orf68, MED7, TPPP3, COL4A4, KAZALD1, CCL18, NAA60, CPXM2, SBSN, CFAP57, TOR2A, FOXRED2, ABHD14B, KLRD1, PEX39, ELN, TLR2, SERPINB3, HGSNAT, CRISPLD1, TMEM42, TP73, NCF4, CDKN2C, NOL3, ITPKB, RRAS, ABCA10, ANKRD35, CLDN11, KRT6B, MATN2, DGKI, TMEM91, DSC3, TMEM108, ZNF230, UAP1L1, PKP3, MAMSTR, ARHGAP1, C5AR1, PALM, EYA4, PSAP, C1orf162, ZSCAN31, ABHD15, KRT16, CLDN7, SERTAD4, CALHM2, ATP8B4, NCBP2AS2, ALX1, CD34, CDON, SMIM20, PLAAT3, RAB25, SEMA4F, SPON2, RGS9, UBL4A, ASIP, SPRR1A, VEGFD, FAM171B, ZC3H10, MMP2, THYN1, ACTG2, GALNT12, ADPRM, SERTM1, VIT, ZFPM1, FKBP5, HMCN1, GTF2E1, LCP2, TMEM203, STK32B, ASB13, FRS3, PTPRD, GSDME, LIMS2, ZNF577, CYB5R3, MUC21, FHL1, CALN1, KERA, SCG2, ADAMTS16, GPR34, CD163, EDN3, NECAB1, FAM180B, DAPL1, DNAJC4, SCN1B, CALML5, N4BP2L1, SLC35G2, TMBIM1, SIX2, PPP4R4, GPR183, TSPAN15, FNDC1, DSC2, OGN, FAM50B, STON2, NPC2, ZNF662, GLMP, RNASE4, PDZRN4, MT-CO1, NTAN1, SPRR2E, SOX15, TNFSF10, ANGPTL4, GPC4, NPTX2, PLA2G15, GUSB, C5orf58, CALML3, LPL, SERPINB13, CNFN, CCL4, AGAP1, LHFPL6, KRT6A, LIPC, ALDH1A2, CTSA, THAP8, ZNF385B, TMEM60, NOTUM, CLIC3, PCOLCE2, GPR146, SMUG1, BBOX1, DSP, PLP1, MMP23B, CUTC, ZMAT1, NMU, LYSMD1, CHST7, CES1, GYPC, FXYD3, DNASE2, LRRC4C, OMG, FAHD2B, NHSL1, GABARAP, F2RL2, CILP, FILIP1, LRRN4CL, HADH, FHL3, GNAO1, MAP7D3, BRI3, NOX4, SLC2A14, SKP2, KYAT3, PNMA6A, SPSB4, CBX7, ZBED3, S100A2, C1orf21, SNX22, WBP2, HMGCL, AOC3, NICN1, COL11A1, MAF, COL14A1, LRRC2, MOB3B, IGFBP4, C3orf18, RHCG, PCDH10, SHC2, IQGAP2, SLC40A1, CNKSR2, ZNF514, NCF1, MAN1C1, PPP2R5B, MYOM2, UQCC6, FCGR3A, PKP1, SPOCK2, EVI2A, CCL3L3, ZKSCAN4, ABHD12, ITGA9, CD7, FAIM2, CFHR1, LEFTY2, PXN, C17orf58, PLA2G4C, LY96, SORL1, TMEM204, SSC5D, C15orf61, LGALS7, CPT2, CRELD1, PER3, ADAMTSL4, GJB2, NUPR1, ERAP2, NKX3-2, S100A12, CCL21, VMA22, CTSW, VSNL1, C16orf89, CELF2, CGREF1, ABTB1, PHEX, P4HA2, GPER1, XPNPEP2, SGCG, WNT16, TP63, GPRC5B, ZNF501, GJB6, CPB1, TMEM150A, ACE, XKR8, NOVA1, TTLL7, EMC9, CYB5R1, A4GALT, SIX1, PEX11B, PI16, B3GNT8, TNFRSF21, LILRB5, IVL, WNT10B, MAGEE1, S100A14, FN3KRP, ZNF783, ABCG1, DSCAML1, SPRR2A, RGS4, TRAPPC1, ZNF273, ZNF813, HOXA7, SUMF1, ZNF106, ITGB5, CMKLR2, IFIT1, COMP, TNN, MN1, FN1, CYS1, VAMP2, MAL, CAPS, BTBD8, SPARCL1, RSPO1, HLA-DPA1, ANKRA2, OLFM4, LDHD, PPIC, AOX1, EID2B, ACP5, SIX3, RBAK-RBAKDN, AFF3, P4HA3, ELOVL1, GAS6, GPR68, RGS5, MIMS2, ZBED11, EPHX1, GAL3ST4, FAM43B, OLFM1, SVBP, SLC6A15, KCTD16, FLOT2, ALDH2, HSF4, ZNF287, AADACL4, GZMA, NAPEPLD, MGARP, HBA1, ZNF775, ZNF524, ZNF337, FABP3, EBF1, PLPP6, PRDM8, ABCA9, DEPTOR, ADGRG2, SLC10A3, CKMT2, MCOLN3, SLC36A1, HTATIP2, S100A7, KYAT1, MATN4, TMEM80, IAH1, TCF21, ENPP1, SIGIRR, SPRR3, UBXN10, FMNL1, SETMAR, ABHD4, SLC15A4, KCNA1, DUSP22, FEZ1, PLXNA2, CDKL2, IL20RA, RASSF4, TIMM9, PLAAT4, HOXD13, FRAS1, TNNT3, CRIP2, NR2C2AP, C12orf76, KLHDC8B, TMC3, PNPLA7, RBIS, AIF1, CD55, OLFML2B, RNASE1, HMCN2, TFF3, SEPTIN1, PIGM, TLR1, SHMT1, TNC, ZNF519, UNC5C, KCNJ12, CRYL1, GGT1, TSHZ2, TMEM71, SGF29, AHNAK, VEGFB, EPS8L1, NDRG3, MAPKAP1, KCNN3, CDH13, S100A8, DGKB, HOPX, PPP2R2B, FAM228A, STARD9, ITIH5, MYCBPAP, NTM, CRIP1, SLC25A4, LDAF1, NRBP2, F13A1, TIMP2, HOXD9, ZSWIM7, SMIM29, C3orf80, MFGE8, XCL1, DBN1, ZNF365, PLAC9, CRNN, CCDC51, RNF135, CD96, CERS4, MPST, HHIPL2, LPIN3, ING4, KIF3C, USP44, THBS3, MAP2K5, COLEC11, RIC3, CD36, ARL9, IRF4, TMEM225B, AMACR, SYT17, EFEMP1, LSP1, EIF2D, ANG, CCDC183, PEBP1, TRIM29, RPRM, CYTIP, SELPLG, CSTB, DBX2, GASK1A, TRIML2, FBN1, CAMK1D, MED18, ADAMTSL3, SYTL3, LRFN4, MLPH, JAML, FIBIN, LY6D, HCST, CTSF, GPX2, PPP1R3D, FCGR2B, SMTNL2, ZNF439, DPT, DHX58, FNDC5, COLEC12, CKS1B, TEX264, RAB29, PRUNE2, PHYH, ITM2A, SIT1, WDSUB1, PRLR, SLC27A3, DHRS1, TP53AIP1, CST2, FAM131B, TMEM86A, TK2, MS4A6A, DGLUCY, LTBP2, PHYHIP, ENTPD1, FAM180A, KLRC1, STK32A, OLFML1, SNCA, ZNF589, EMCN, CDKN2A, ROBO3, IGDCC4, AKR1B10, RAMP2, SCRG1, CCL3, PMP22, OXSM, RIMBP2, AKR1C3, SESN1, LTBP3, STEAP2, PRG4, CHADL, CLEC2D, CRACR2A, PTGER1, ACAN, UST, LSM10, PERP, NKG7, ADRB3, TOP6BL, NEGR1, CDPF1, EFHD1, TIPE3, FGFBP1, BEND5, PCSK6, SGO2, SPTBN1, CCDC127, S100B, BARX2, ZNF676, COL17A1, ADH4, SFRP2, NDRG4, HSPB2, FANCF, PCYOX1, HOXD11, PON3, CRCT1, COL28A1, SLC17A7, GPR137B, ITGB1BP1, PEX12, KLK4, C1QTNF2, XCL2, STARD5, RMI2, TMEM106C, CA11, PTN, ZNF208, DHRS13, HOXA4, SAXO4, PDCD1, ST3GAL5, PTPRF, PLXDC2, CDA, COA5, GPX7, FGL2, CALCOCO1, PDK2, PKP2, MMP10, FGF14, STXBP6, GAS7, EBF3, COBL, CXCL9, GFRA1, P2RX2, SSPN, ANXA9, RETREG1, DEMA1, FBP1, MED12L, GLI4, LAMB2, FBXO32, SIRT2, GPX3, EEF2K, SIGLEC1, DRC11, NNAT, PARP16, VAT1L, KRT14, COMMD8, RNF130, TLR4, GALNT16, USP21, PLPP7, B3GALT4, LASP1NB, ADGRF5, TEKT4, MPZ, DCN, FOXN3, MARVELD1, SMOC1, RAB17, KIAA1755, PLEKHA6, CLEC10A, ISCU, MSTN, CRTAC1, POMGNT2, RNASE6, TMEM140, ICOS, EPHA3, ASAH1, IMPA2, GRN, LGI4, SGCE, PI3, ALDH3A1, LRTOMT, NFIA, PLBD2, DIPK1A, KLF15, SLC29A1, SLC12A8, CADM1, ALPL, WIPF3, DCP1B, MFAP5, CYP4V2, AMIGO2, CLEC7A, SLC35A4, THEMIS2, THBS4, CFD, C2, CYP27A1, KRT5, FAM3B, YPEL1, AHNAK2, VPS13D, OLFML2A, IL18, METTL18, CST3, NR1D1, TMOD2, THNSL2, ZNF563, KLK11, KCNJ15, GSTM5, TXLNB, SERPING1, TMEM143, ESRRG, ASPN, HEXA, DSG3, TP53INP1, NFIB, NMRK1, ECHDC2, VWC2, PCLO, STAB1, KIF22, GPR150, CXCR6, COLGALT2, ANOS1, CHRDL2, TNFSF12, LRRN1, ACOT13, SNX33, PLCB4, FDCSP, CORO6, ZNF415, GPRIN3, CAPG, ORAI3, MTMR11, FAM217B, SPINT2, C1QB, CTSV, IL17D, MROH6, TMEM44, CENPP, TMEM35A, RTL8B, SLC35F6, CRLF1, FUCA1, HLF, ITGA11, HSPB8, HACD1, EPOR, CSTA, RCAN2, HBA2, ZNF766, NAGPA, ACSM5, NBPF3, MRPL34, LMO3, CFH, ZFYVE21, BOLA1, CD58, PIGV, ANGPTL2, NIBAN1, SPEF2, AKAP19, PPM1K, HOXB3, DBP, DDTL, TGM7, FECH, IL17RD, MLC1, CD99, AP1M1, HDDC3, BGN, CERS1, PRF1, YDJC, TCEANC, VLDLR, C1QTNF7, THAP7, GAP43, SALL2, ZBED2, GTF3C2, ZNF32, ZNF586, HOXB4, OXLD1, TNNC2, MGP, SLC25A18, STUM, BOC
